Gene lists read by software from the paper's tables and supplementary files (Rummagene). Names were converted to human gene symbols, whatever the organism studied; row order is not kept.

Genes (29): ACVR1, ACVR2A, BMP4, SNAI1, BMP6, ID1, ACVR1C, GREM1, COL1A1, ID3, ACTA2, BMPR1A, VIM, SOX2, ACVR2B, GDF2, SNAI2, BMP7, FAP, FN1, YAP1, TGFB2, POU5F1, BMP2, BMPR2, CDH2, BMPR1B, ACVR1B, BMP15
Column: 13058_2019_1194_MOESM1_ESM.xlsx-Sheet1-Additional_file_1_Table_S1_Quantitative_real-time_PCR_Primers
Caption: RNAs were isolated using the NucleoSpin RNA II kit (740955, BIOKE´). A total of **1**  Table S1. Quantitative real-time PCR Primers. (XLSX 12 kb)

Paper: PMC6751614
